Paper: PMC12019731
Source: Rummagene, which extracts columns of genes from supplementary tables. Genes are given as human symbols even where the study used another organism, and not in the table's order.

Column: ao4c10118_si_001.pdf-0-Unnamed_0
Genes (5): CD163, CD68, CD80, IL10, MRC1
